Paper: PMC8895682
Source: Rummagene, which extracts columns of genes from supplementary tables. Genes are given as human symbols even where the study used another organism, and not in the table's order.

Column: main.nxml--Screening_docking_results_between_ligands_and_receptors
Caption: show the interaction between the receptor and the ligand. The results are shown in **Table 1**  Screening docking results between ligands and receptorsCCL2STAT3FBN1GDF15BSGHSPA5MTORVEGFAINSDPP4EGFRIL-6F3TNF-αTLR4F2CXCL8IL2RANFKB1IL1BIFNA2CD4TNFβ
Genes (21): BSG CCL2 CD4 CXCL8 DPP4 EGFR F2 F3 FBN1 GDF15 HSPA5 IFNA2 IL1B IL2RA IL6 INS MTOR NFKB1 STAT3 TLR4 VEGFA

Column: mmc1.xlsx-Sheet1-Molecular_Docking_Raw_Data
Genes (23): BSG CCL2 CD4 CXCL8 DPP4 EGFR F2 F3 FBN1 GDF15 HSPA5 IFNA2 IL1B IL2RA IL6 INS LTA MTOR NFKB1 STAT3 TLR4 TNF VEGFA

Column: mmc3.xlsx-Berberine-Gene_Symbol
Genes (239): ABCA1 ABCB1 ABCC1 ABCC8 ABCG2 ACHE ACVR1 ADA ADRA2B AEBP1 AHR AKR1A1 AKR1B1 AKT1 ANKK1 ANXA5 APP AR ATF3 ATF6 ATIC ATP2A2 BACE1 BAX BCAP31 BCHE BCL2 BCL2L1 BCL2L2 BGLAP BID BIRC2 BIRC3 BIRC5 BSG CACNA1C CAMKK2 CASP1 CASP3 CASP8 CASP9 CAT CBL CCL19 CCL2 CCNB1 CCND1 CD2 CD4 CD44 CD69 CD9 CDC42 CDK1 CDK2 CDK4 CDK6 CDKN1A CDKN2B CFLAR CHEK2 CHRM3 CHUK CLIP2 COX5A CRHR1 CSN1S1 CTNNB1 CXCL12 CXCL8 CYB5A CYBB CYCS CYP1A1 CYP1A2 CYP2A6 CYP2D6 CYP3A4 DAXX DDIT3 DHFR DNASE1 DPP4 DRD1 DRD3 EGFR EGR1 ENDOG EP300 EXOC7 EZR F2 F3 FAS FASN FBN1 FFAR1 FKBP1B FN1 FOS FOXO3 GADD45A GATA2 GATA3 GCK GCKR GDF15 GLI2 GLUD1 GRIN2B HDAC1 HDC HIF1A HNF1A HNF4A HNRNPD HSF1 HSF2 HSPA5 HSPG2 HTR3A HTR4 HTR6 HTR7 HYOU1 ID1 IFNA2 IKBKB IL1B IL2RA IL6 INS INSR IRS1 ITGAL JUN KCNH2 KCNQ1 KDR KHSRP KIT KITLG LDLR LEP LIPE LPL LSR MAP3K5 MAPK1 MAPK10 MAPK14 MAPK8 MCL1 MDH2 MDM2 MMP1 MMP2 MMP9 MSR1 MT-CO2 MTOR MYC NDUFS4 NDUFS6 NFE2L2 NFKB1 NFKBIA NME1 NOS2 NOS3 NPY NQO1 NR1H3 NR3C1 NTS OLR1 P2RX7 PARP1 PCSK9 PDCD4 PIK3C3 PIK3CA PKD1 PLAU PLCB1 PLCB3 PLCB4 PLCG1 PLIN2 PPARG PPIF PREP PRKAA1 PRKAA2 PRKAB1 PRKCD PTEN PTGS2 PTPA PTPN1 PTPRC RAC1 RAD51 RELA ROR2 RUNX2 SAT1 SETD7 SIRT1 SIRT3 SLC22A1 SLC22A2 SLC2A1 SLC2A4 SMAD1 SMAD6 SMURF1 SOD1 SPP1 SRC SREBF1 STAT3 STK11 TAS2R38 TGFB1 TH TIMP2 TLR4 TNF TNFRSF10B TOP1 TP53 TYMS VCAM1 VEGFA WEE1 XAF1 XDH XIAP

Column: mmc3.xlsx-COVID-19-Gene_Symbol
Genes (393): AADAT AAK1 ABCA3 ABCB11 ACE ACE2 ACSL1 ACTA1 ACTC1 ADD2 AGER AGT AGTR1 AKAP8 AKAP8L ALB ALG5 ALMS1 ALOX5 ANKLE2 ANO3 ANO6 AP3B1 APLP2 ARF5 AS3MT ASRGL1 ATG13 ATG14 ATP12A ATP6AP1 ATP6V1D AVPR1A BMP2 BMPR2 BRAF BRDT BSG BTBD17 C11orf71 C9orf72 CALCA CALR CAV1 CCHCR1 CCL11 CCL17 CCL2 CCL22 CCL3 CCL4 CCL5 CCR4 CCR6 CCR9 CD4 CD93 CDC37 CDH4 CEP290 CHI3L1 CHST3 CLCC1 CLEC4M CMPK2 CNDP1 COPG1 COX6C CPS1 CRP CSF2 CSF2RA CSF2RB CSF3 CTLA4 CXCL1 CXCL10 CXCL5 CXCL8 CXCL9 CXCR2 CXCR3 CXCR4 CYP4F11 DAB1 DAGLA DBH DCTN4 DHPS DHX37 DICER1 DKC1 DPP4 DPP9 DPYSL3 DSP DYNC2H1 DYNLRB2 ECHDC3 EDN1 EFNA2 EGFR EIF2B1 EIF3G ELANE ELAVL2 ERVFRD-1 ESM1 EYA1 F11 F2 F3 F5 FAM13A FASLG FBLN5 FBN1 FBXL12 FCRL5 FGFR1 FREM2 FYCO1 G3BP2 GALNT13 GAS7 GATA4 GATA6 GBA1 GC GCLC GCNT3 GDF15 GFPT2 GJA1 GPHN GPM6A GPT GRIA1 GRIN3B GRM7 GRM8 GRWD1 GSN GSTM1 GUSB HFE HLA-B HLA-DQB1 HLA-DRB1 HMGB1 HMOX1 HOMER1 HP HPS6 HPSE2 HRH4 HSPA4 HSPA5 HYDIN HYOU1 ICAM1 ICAM3 ICAM5 IFI44 IFITM3 IFNA2 IFNG IFNL1 IL10 IL10RB IL13 IL17A IL1A IL1B IL1R1 IL1RN IL2 IL2RA IL33 IL4 IL5 IL6 INPP5E INS IRF5 ITGA9 ITGAM JAK2 KCNQ2 KDM4A KIF7 KISS1R KLRC1 KNG1 KRAS KRI1 KRT18 LAG3 LGALS3 LIAS LMNA LMO3 LOX LPAR1 LRP1B LRRFIP2 LY6D MAFB MAP2 MAP2K1 MAPK3 MARS1 MBD2 MBD4 MBL2 MBP MCUB MED25 MELK MET MIF MLC1 MLEC MMP12 MMP3 MMP8 MON2 MPO MTHFR MTNR1A MTOR MUC1 MUC5AC MUC5B MYH4 MYO1E MYRF MYT1L NBAS NCOR2 NEDD1 NF1 NFASC NFKB1 NHP2 NKX2-1 NKX2-5 NLRP12 NME5 NME7 NOTCH1 NPPA NPPB NRP2 NTM NTPCR NUCB1 NUP98 OAS2 OAS3 OFD1 OR51E2 OSMR P2RY14 PAFAH1B1 PAK6 PARP14 PCBP3 PDHX PIEZO2 PIH1D1 PLAT PLG PMS2 POLD3 POLK PPAN PSME3 PTP4A3 PTPRE PTPRS PYDC1 QTRT1 RAB14 RAB1B RAB8B RAE1 RAP1GDS1 RAVER1 RBM10 RBM15 REEP5 REN REXO2 RFC1 RMND1 RNASE3 RNPEP RPL13A RPL18 RPL36 RPL9 RPS11 RYBP RYR1 S100A8 S100A9 SACM1L SAFB SAFB2 SALL1 SARS2 SCGB1A1 SCUBE2 SDCBP SERPINA1 SERPINC1 SERPINE1 SERPINH1 SFTPB SFTPD SGCE SH3GL1 SH3GL2 SHANK2 SIGLEC1 SIN3B SLC19A1 SLC35F1 SLC6A15 SLC6A19 SLCO4C1 SLPI SMAD2 SOD3 STAT1 STAT3 STK26 STRA6 STX17 STX18 STX7 SURF6 SYT1 SYT4 TAS2R1 TBC1D5 TBC1D8 TBL1XR1 TCTN2 TCTN3 TGFB2 TGFBR1 TGFBR2 THBD THPO TIMM29 TIMP1 TLR2 TLR4 TLR7 TMEM237 TMPO TMPRSS2 TNF TNFRSF1A TNNI3 TNNT2 TOLLIP TOMM70 TRA2A TRAPPC9 TTC27 TUBB2B TUBB3 UBE2L6 UGDH UGGT2 ULK1 UNC93B1 VEGFA VPS11 VPS16 VPS18 VPS39 VPS41 VWF WDR18 WDR19 XCR1 ZC3HAV1 ZCCHC8 ZNF366

Column: mmc3.xlsx-Intersection_genes-TNF
Genes (22): BSG CCL2 CD4 CXCL8 DPP4 EGFR F2 F3 FBN1 GDF15 HSPA5 HYOU1 IFNA2 IL1B IL2RA IL6 INS MTOR NFKB1 STAT3 TLR4 VEGFA

Column: mmc3.xlsx-PPI-node1
Genes (21): BSG CCL2 CD4 CXCL8 DPP4 EGFR F2 F3 FBN1 GDF15 HSPA5 IFNA2 IL1B IL2RA IL6 INS MTOR NFKB1 STAT3 TLR4 TNF

Column: mmc3.xlsx-PPI-node2
Genes (21): CD4 CXCL8 DPP4 EGFR F2 F3 FBN1 GDF15 HSPA5 HYOU1 IFNA2 IL1B IL2RA IL6 INS MTOR NFKB1 STAT3 TLR4 TNF VEGFA

Column: mmc3.xlsx-Network_Diagram-node2
Genes (24): BSG CCL2 CD4 CXCL8 DPP4 EGFR F2 F3 FBN1 GDF15 HSPA5 HYOU1 IFNA2 IL1B IL2RA IL6 INS KDM5D MTOR NFKB1 STAT3 TLR4 TNF VEGFA
